Paper: PMC4390477
Source: Rummagene, which extracts columns of genes from supplementary tables. Genes are given as human symbols even where the study used another organism, and not in the table's order.

Column: v1.xml-Table_1-Gene_Name
Genes (11): AIMP1 ARHGAP29 CGB7 DYNLRB1 FBXO45 NPIPA1 PRDM12 SLC4A1 STXBP5 TIGD7 TNNI2
